Paper: PMC3898692
Gene lists read by software from the paper's tables and supplementary files (Rummagene). Names were converted to human gene symbols, whatever the organism studied; row order is not kept.

Column: main.nxml--Recording_area
Genes (5): SMG1, VIP, PRB1, F5, PHLDA2
